Paper: PMC9918716
Source: Rummagene, which extracts columns of genes from supplementary tables. Genes are given as human symbols even where the study used another organism, and not in the table's order.

Column: v1.xml-Table_1-Symbol
Genes (32): LRG1, LAMP2, CPN2, AMBP, LBP, GANAB, PSAP, PTPRG, SPP2, C4A, APOH, AZGP1, CPN1, CD86, ITIH3, CANT1, B2M, APBB1, ATRN, QSOX1, AOC3, MGAM, C9, VSIG4, CRP, EIF4A2, CDH1, TFRC, ITIH2, C2, ORM1, MMP19
